Source: Rummagene, which extracts columns of genes from supplementary tables. Genes are given as human symbols even where the study used another organism, and not in the table's order.

Genes (14): EMC6 ADAP2 ACOD1 CNNM1 TNFAIP2 CCL20 ISOC2 CXCL8 TNFAIP3 SH3D19 AGTR2 MMP10 STEAP4 SLC22A16
Column: main.nxml-Table_6-Unnamed_1

Genes (14): CNNM1 SH3D19 RCAN1 SHISA3 ABHD18 RIMBP2 LIPH LURAP1L CXCL8 ISOC2 PYURF EMC6 PKD2 ICOS
Column: main.nxml-Table_7-Gene_name

Genes (16): PARP3 HSD17B11 IPO13 PGM3 RPL38 FAM3C THBS1 RBM4B CKAP4 LIG1 SLMAP INTS1 SEPHS1 NCKAP1 RANBP10 NDUFA9
Column: main.nxml-Table_12-Protein_name

Genes (19): SEPHS1 SCAMP2 ENDOD1 STMN1 CLTB COPS3 NUP85 LETM1 PGM3 RAPH1 AP1B1 TST LZIC CYRIA RPL23 SMG1 RPS11 RPS17 ATP5PD
Column: main.nxml-Table_13-Protein_name

Genes (16): TEX264 GPX4 COL3A1 MGST3 FKBP4 PDPK1 SMARCA4 POLR2C ABCA3 PARP3 RCL1 UTP25 RALB UPP1 SEPHS1 AP1B1
Column: main.nxml-Table_14-Unnamed_1

Paper: PMC11067774
